Gene lists read by software from the paper's tables and supplementary files (Rummagene). Names were converted to human gene symbols, whatever the organism studied; row order is not kept.

Genes (37): ANKRD22, CCK, CCR2, CD1D, CD48, CD74, CD8B, CES1, CRH, CRISPLD1, ERAP2, GREM2, GRHL3, HAS3, HLA-DMB, HLA-DOA, HLA-DPA1, HLA-DPB1, HLA-DRA, HLA-DRB1, IDO2, IGSF6, INHA, KDM5D, KRT19, LYZ, NFKBID, NLGN4Y, PRG4, RGS1, SERPINA1, SLAMF7, TAS2R5, TM4SF20, TMEM121B, USP9Y, ZNF559
Column: cn3c00621_si_001.pdf-2-ENSG00000273003; cn3c00621_si_001.pdf-2-ARL2-SNX15

Genes (35): BCL2A1, BCL2L2-PABPN1, C3, CCL3, CD52, CD69, CD8A, CFP, CHI3L2, CPNE7, CRYGN, CSPG5, CTNNA3, CTSS, EIF1AX, ESRRB, FZD10, HOOK1, HOXA4, JAML, KIF26B, LILRB4, MYBL2, NFAM1, NLRC5, PBLD, PDLIM4, PRAME, PRSS57, RASD2, RBKS, RUFY4, SCAMP5, SCIMP, SIGLEC10
Column: cn3c00621_si_001.pdf-3-ENSG00000280614

Genes (36): BCL2A1, BCL2L2-PABPN1, C3, CCL3, CD52, CD69, CD8A, CFP, CHI3L2, CPNE7, CRYGN, CSPG5, CTNNA3, CTSS, EIF1AX, ESRRB, FZD10, HOOK1, JAML, KIF26B, LILRB4, MT-ND4, MYBL2, NCOR2, NFAM1, NLRC5, PBLD, PDLIM4, PRAME, PRSS57, RASD2, RBKS, RUFY4, SCAMP5, SCIMP, SIGLEC10
Column: cn3c00621_si_001.pdf-3-FP236383_2

Genes (34): ACSBG1, ACTA1, ARHGEF4, ARID3A, ATP12A, C11orf24, CCN4, CILP2, CXCL11, DIO2, ENKUR, EVPL, FGFBP1, FLT1, GALNT2, GATA3, HILPDA, HK2, HLA-DQA1, HTRA4, IDO2, KCTD11, KRT19, MFAP5, NRIP1, PADI1, PLOD2, PRSS8, RNF223, SFRP1, SH3BP4, SLC12A8, SLN, SPRR2G
Column: cn3c00621_si_001.pdf-4-ENSEMBL_ID

Genes (35): ACSBG1, ACTA1, ARHGEF4, ARID3A, ATP12A, C11orf24, CCN4, CILP2, CXCL11, DIO2, EMG1, ENKUR, EVPL, FGFBP1, FLT1, GALNT2, GATA3, HILPDA, HK2, HLA-DQA1, HTRA4, IDO2, KCTD11, KRT19, MFAP5, NRIP1, PADI1, PLOD2, PRSS8, RNF223, SFRP1, SH3BP4, SLC12A8, SLN, SPRR2G
Column: cn3c00621_si_001.pdf-4-Gene_Symbol

Genes (51): ASPHD2, BHLHE40, C12orf75, CELSR1, CES1, CKAP4, COL17A1, COL5A1, CST6, EFNB1, EGLN3, FSTL1, GALNT3, HEXB, ITGA5, ITM2B, KCNJ16, KRT14, LAYN, LEP, LOX, LOXL1, MB, MGAT3, MISP, MMP14, MMP15, MTSS2, NDRG1, NOG, PLCD3, PNCK, POMC, PPFIBP2, PPIC, QSOX1, RSPO2, SEMA5A, SERPINE1, SLC16A3, SLC1A5, SLC30A4, SLC7A1, SRC, TIMP3, TNFSF10, TREM1, UBE2K, UGDH, VLDLR, ZNF668
Column: cn3c00621_si_001.pdf-5-ENSG00000185442; cn3c00621_si_001.pdf-5-FAM174B

Genes (48): ADAM19, ARNT2, ASCL2, C19orf47, CDA, CHRM1, COL4A6, CTNND2, CXCL8, DNAH11, ELF4, ENDOG, EXTL3, GJB3, GZMM, HAS1, HCAR3, HLA-DQB1, IL17D, IL6ST, ITGA11, JPT1, KDELR3, LTBP1, MRC2, NFIX, NOTUM, PDLIM4, PEX26, PPP4R4, PTPRF, REPS2, RND3, SERPINE2, SH3BP5, SH3PXD2B, SLC22A10, SLC6A8, SLCO2A1, SMAD3, SOCS2, SPAG4, SYNJ2, TMEM265, TNNT1, TSSK4, ZNF114, ZNF493
Column: cn3c00621_si_001.pdf-6-ENSG00000127124; cn3c00621_si_001.pdf-6-HIVEP3

Genes (44): ACAN, ANGPTL2, AOC1, COL1A1, COL4A5, CRYGN, DENND2A, EDIL3, ESRRB, FN1, GPR146, GPRC5A, HK1, HS6ST1, KCNA7, LIF, MARVELD1, MGLL, MYOZ1, NDST1, NFIL3, NUAK1, P4HA2, PARD3, PGRMC1, PLA2G7, PLIN2, PMEPA1, PPARA, PRR15, PYCR1, RDH12, RGS16, RHOU, RNASE4, RRAD, RTN4RL2, SFN, SLX4IP, TRIM64B, TRIM71, TUBB2A, UBL3, ZNF793
Column: cn3c00621_si_001.pdf-7-ENSG00000212907; cn3c00621_si_001.pdf-7-MT-ND4L

Genes (49): AFAP1, ALOX12B, AMZ1, ARRDC3, ASAP3, C14orf132, CAMKK1, COL3A1, CTNNA3, DAP, EFHC2, FZD8, GALNT6, GJA5, GRHL3, HCAR2, INHA, ISL1, JUP, KIF3C, KRT27, KRT5, LDHA, LETMD1, LGALS3BP, LVRN, MAGED4B, MUC13, MUC6, NAPG, NLRP7, PCSK6, PHYHIP, PLOD3, PPIE, PROCR, PTGES, RNASE11, ROCK2, SESTD1, SH3PXD2A, STON1-GTF2A1L, TAPBP, UBASH3B, VWCE, XRCC3, XYLT1, ZNF682, ZNF736
Column: cn3c00621_si_001.pdf-8-ENSG00000058085; cn3c00621_si_001.pdf-8-LAMC2

Genes (49): ADAM28, ALPK2, ARHGAP45, B3GNT7, BAIAP2L1, CD9, CERCAM, CLDN19, CMTM4, CXCL10, DNM1L, EFNA1, ENG, ERP27, FAM110D, FBXO32, FOSL1, GDF6, GPC4, HMGB3, IGFBP3, IVD, KLF6, KRT17, LEF1, LTB4R2, MAGED4, MGAT5, MOB3A, PERM1, PRRX1, RFK, S100A4, SACK1G, SANBR, SH3GL1, SLC17A8, SLC1A6, SLC25A45, SMIM17, SPTBN2, SYT2, TCF7L2, TGFBI, THRB, TNNI3, WFDC10B, XCR1, ZC3H8
Column: cn3c00621_si_001.pdf-9-ENSG00000188706

Genes (50): ADAM28, ALPK2, ARHGAP45, B3GNT7, BAIAP2L1, CD9, CERCAM, CLDN19, CMTM4, CXCL10, DNM1L, EFNA1, ENG, ERP27, FAM110D, FBXO32, FOSL1, GDF6, GPC4, HMGB3, IGFBP3, IVD, KLF6, KRT17, LEF1, LTB4R2, MAGED4, MGAT5, MOB3A, MT-ND4, PERM1, PRRX1, RFK, S100A4, SACK1G, SANBR, SH3GL1, SLC17A8, SLC1A6, SLC25A45, SMIM17, SPTBN2, SYT2, TCF7L2, TGFBI, THRB, TNNI3, WFDC10B, XCR1, ZC3H8
Column: cn3c00621_si_001.pdf-9-ZDHHC9

Genes (45): ACTC1, ADGRB2, AGAP9, ALDOA, ANO3, BACH1, BBX, BDKRB1, BSN, CCDC152, CDHR5, COL1A2, COQ4, CSNK1G3, CXCL9, CYP2R1, EDEM2, GBP5, GJB2, HMOX1, IL11, IPMK, KCNB1, NCS1, NOS2, PABPC1, PANX1, PAPPA2, PCSK2, PHGDH, PTPRQ, REEP1, RGMB, RGS6, RTN4, SAMD9, SEC23A, SLC23A1, SLC6A11, TNNI2, TPBG, VIPR1, WDR38, WNT11, ZNF26
Column: cn3c00621_si_001.pdf-10-ENSG00000210100

Genes (46): ACTC1, ADGRB2, AGAP9, ALDOA, ANO3, BACH1, BBX, BDKRB1, BSN, CCDC152, CDHR5, COL1A2, COQ4, CSNK1G3, CXCL9, CYP2R1, EDEM2, GBP5, GJB2, HMOX1, IPMK, KCNB1, MT-CO2, MT-ND1, NCS1, NOS2, PABPC1, PANX1, PAPPA2, PCSK2, PHGDH, PTPRQ, REEP1, RGMB, RGS6, RTN4, SAMD9, SEC23A, SLC23A1, SLC6A11, TNNI2, TPBG, VIPR1, WDR38, WNT11, ZNF26
Column: cn3c00621_si_001.pdf-10-MT-TI

Genes (46): ADAMTS14, APLP1, ATF7-NPFF, BEST3, CDR2, DACT1, DIXDC1, ERRFI1, FA2H, GABRE, GALNT12, GALNT7, GAPDH, GCN1, GLIS3, HDLBP, HSPG2, KLHL3, KYAT1, LAMA3, LGALS3, LMNA, MACIR, MSS51, MTERF4, NECTIN4, NEIL1, PCDH7, PCDHGA3, PFKFB4, PIK3R1, PLAC8, PTBP3, RBPJ, SDC4, SHROOM1, SLIT2, SLIT3, SMIM9, SOX4, SUV39H1, SYT16, TLX3, TMEM130, TMEM253, TPM1
Column: cn3c00621_si_001.pdf-11-ENSG00000274653

Genes (46): ADAMTS14, APLP1, BEST3, CDR2, DACT1, DIXDC1, ERRFI1, FA2H, GABRE, GALNT12, GALNT7, GAPDH, GCN1, GLIS3, HDLBP, HSPG2, KLHL3, KYAT1, LAMA3, LGALS3, LMNA, MACIR, MSS51, MT-ND2, MTERF4, NECTIN4, NEIL1, PCDH7, PCDHGA3, PFKFB4, PIK3R1, PLAC8, PTBP3, RBPJ, SDC4, SHROOM1, SLIT2, SLIT3, SMIM9, SOX4, SUV39H1, SYT16, TLX3, TMEM130, TMEM253, TPM1
Column: cn3c00621_si_001.pdf-11-AC106782_6

Genes (40): ANKRD50, ANTXR1, ARHGEF5, CCDC200, CDV3, CILP, CLEC9A, CNTNAP3C, COL16A1, CPA2, CPED1, CRACDL, CYP26B1, DCN, DEPDC7, EDAR, FLNB, GALNT1, GNAZ, GUCA2A, IFIH1, ITGA2, KIT, LRRC19, NEURL1, OPN3, PLA1A, PPP1R3G, RPN1, S100A6, SCUBE3, SLC4A7, SPATA25, SYT10, THAP2, TIMP1, TSPAN14, TUBA1C, VEGFB, WSB2
Column: cn3c00621_si_001.pdf-12-ENSG00000122884

Genes (41): ANKRD50, ANTXR1, ARHGEF5, CCDC200, CDV3, CILP, CLEC9A, COL16A1, CPA2, CPED1, CRACDL, CYP26B1, DCN, DEPDC7, EDAR, FLNB, GALNT1, GNAZ, GUCA2A, IFIH1, ITGA2, KIT, LRRC19, MT-ATP6, NEURL1, OPN3, PDPK1, PLA1A, PPP1R3G, RPN1, S100A6, SCUBE3, SLC4A7, SPATA25, SYT10, THAP2, TIMP1, TSPAN14, TUBA1C, VEGFB, WSB2
Column: cn3c00621_si_001.pdf-12-P4HA1

Paper: PMC10958514
